Gene lists read by software from the paper's tables and supplementary files (Rummagene). Names were converted to human gene symbols, whatever the organism studied; row order is not kept.

Genes (40): ANK2 ASXL3 ATOH7 BTBD17 CABP7 CACNA1A CIROZ CLCNKB CRMP1 DRD2 EFR3B ERFE GPC3 GRIK3 GRP HCN4 HOXB8 HS3ST6 ILDR2 INSM1 ISM2 KCNC1 KCNK10 L1CAM MYCL NKAIN2 NKX2-1 NKX2-8 NPTX1 NPTX2 PCSK1 PNMA3 RASAL1 RPRM STK32A TAGLN3 TRIM9 ZDHHC22 ZNF488 ZNF711
Column: DataSheet1.docx-0-Hub_genes
Caption: Click here for additional data file

Genes (20): AMPH ASCL1 BAALC BMP5 CALCA CTTNBP2 DRD1 HRH3 HTR2B IL17C MTMR7 NSG2 PITPNM2 POU3F2 RNF183 SFTPB SLC4A11 SLC6A20 TMEM255B ZACN
Column: DataSheet1.docx-1-Hub_genes
Caption: Click here for additional data file

Paper: PMC8503838
